Gene lists read by software from the paper's tables and supplementary files (Rummagene). Names were converted to human gene symbols, whatever the organism studied; row order is not kept.

Genes (16): ANKS1B CCSER1 CHRFAM7A CNTNAP2 DAB1 DLG2 FHIT GPHN IMMP2L IQSEC3 LRP1B MACROD2 PDE4D PRKN PTPRD WWOX
Column: 41588_2024_1754_MOESM4_ESM.xlsx-Supplementary_Table_4_-_CFS_loc-Supplementary_Table_4_Previously_described_common_fragile_sites_CFS_in_the_human_genome_from_Palin_et_al_2018

Genes (875): A2M ABCB11 ABCB5 ABHD1 ABHD3 ABR ABTB1 ABTB3 ACAD8 ACOT4 ACP6 ACSF2 ACTB ADAMTS12 ADAMTS16 ADAMTS6 ADAMTS7 ADCY10 ADCY6 ADGRB2 ADGRG6 ADORA2B AFAP1L1 AFG2B AFG3L2 AGFG2 AGR2 AHR AIF1 AK5 AKAP10 AKT3 AKTIP ALCAM ALDH1A1 ALDH9A1 ALDOB ALPG AMZ1 ANK1 ANK2 ANKRD12 ANKRD18B ANP32D ANTXR1 ANTXR2 ANXA9 AOAH AP2A2 APMAP ARHGAP15 ARHGAP21 ARHGAP9 ARHGEF1 ARHGEF16 ARID3A ARID5B ARIH1 ARL13B ARL17A ARL6IP6 ARMC6 ARMH1 ARPC5L ARPIN ARRB1 ASAH2 ASB15 ASB7 ASCL3 ATG7 ATP13A2 ATP6V0D1 ATP6V1C2 ATP6V1H ATP9A ATPSCKMT ATXN1 B3GNT3 B3GNT7 BAALC BATF2 BCAS2 BCL2 BLOC1S5 BLOC1S6 BNC2 BNIP3L BOK BORCS8 BRD10 BSDC1 BTF3L4 BTNL2 C2CD4D C4orf46 C5orf34 C6orf58 C8orf58 C8orf76 CADM2 CALM3 CALR CAPN5 CAPNS1 CARD11 CASC3 CASP3 CC2D2B CCDC102A CCDC154 CCDC191 CCDC85C CCDC88C CCNE2 CCS CCT4 CCT8 CD163 CD27 CD3E CD4 CD5 CD84 CDC16 CDC42BPA CDCA3 CDH20 CDH6 CDKAL1 CDO1 CDV3 CEACAM21 CEBPZOS CEMIP2 CENPE CEP128 CEP250 CEP290 CEP72 CEP78 CES2 CETN3 CFAP276 CFAP61 CHAF1A CHID1 CHN2 CHRM5 CHTF18 CIB1 CINP CISD2 CLDN15 CLDN6 CLGN COG8 COL25A1 COL2A1 COL6A2 COL6A5 COMMD10 COMMD2 COMP COPA COPB2 COPS5 CORO1C COX20 CPE CPTP CRACD CRISP2 CRKL CRYL1 CTNNA1 CTNNA3 CTNND2 CTPS1 CXCL14 CYBRD1 CYP17A1 CYP3A7 CYP4F3 CYP7B1 CYRIA DAPL1 DARS2 DCDC2B DCUN1D1 DDI2 DDR1 DDX51 DDX60 DECR1 DERL1 DHRS7B DHX29 DHX9 DLGAP3 DNAAF5 DNAJC25 DNAJC27 DNAJC28 DNAJC30 DNAJC6 DNM1 DNM3 DNMT3L DOCK1 DPEP3 DPF3 DPP7 DRC2 DSEL DUSP1 DUSP12 DUSP22 DUSP28 DYNLT2B E2F3 E2F6 EBF1 EDEM2 EHD2 EHHADH EIF2AK2 EIF2B5 EIF2S3B EIF4E3 EIF5A2 EIF6 ELAVL4 ELF5 ELMO1 EMC8 ENAM EPB41L5 EPDR1 EPHA2 ERF ERMARD ERO1A ESRP1 ETFA ETNK2 ETV2 ETV3 EWSR1 EXOC3L4 EXOC6B F12 FAM110D FAM194C FAM217B FAM227B FAM234B FASN FBLN5 FBN1 FBRSL1 FBXL17 FBXL18 FBXO46 FBXO7 FCGR2B FCN1 FDX1 FEM1C FER1L6 FGFR3 FHL3 FN3KRP FNBP4 FNDC10 FNDC3B FNIP1 FOSL1 FOXJ3 FOXP2 FUT1 FXN G6PC3 GADD45GIP1 GART GCNT2 GCNT3 GCSAML GIMAP1 GIPC2 GJB5 GLG1 GLYATL3 GNG7 GNGT2 GNPAT GOLGA6A GOLGA8K GON4L GPATCH3 GPR135 GPR141 GRHPR GRIK5 GRIP2 GSDMA GSDMD GTF2H5 GUK1 GULP1 GYPA GYS1 GYS2 H2AC16 H2AC21 H3C10 HAX1 HCN3 HDHD3 HECTD1 HES1 HGH1 HIF1A HINT2 HIP1R HMGXB3 HOMER2 HOXA3 HOXA6 HRH4 HS3ST1 HTR6 HTRA4 IFNB1 IFT140 IFT88 IGF2BP3 IGLL1 IGSF3 IKZF2 IL12RB2 IL17RC IL18R1 IL33R IL7 INPP4B INPP5D INPP5K INTS7 IPO7 IPPK IQGAP2 IRF2 ISOC1 ITGB2 ITPKC ITPRIP ITSN2 JPH3 KAT2B KAT6B KATNAL1 KATNAL2 KATNB1 KCNJ10 KCNJ14 KCNJ16 KCNMA1 KCNQ4 KCTD11 KCTD16 KCTD20 KCTD3 KIF17 KIF21B KIF4B KLHL25 KNL1 KRI1 KRT1 KYAT1 L3HYPDH L3MBTL2 LAIR1 LANCL2 LAPTM4B LARGE1 LAT LGALS1 LGALS3 LGALS8 LHFPL7 LINGO1 LIPI LMO4 LMO7 LOC102724159 LRATD1 LRFN3 LRIG1 LRRC37A2 LRRC39 LRRC4C LRRC7 LRRC8C LSM1 LYPLA1 LZTFL1 MAK16 MALL MAN1B1 MAP3K10 MAP4K3 MAPK7 MAPRE1 MARK4 MBOAT1 MBP MBTPS1 MCF2L MCF2L2 MDGA2 MED12L MED17 MEGF6 MEIOC METTL9 MIA2 MIOS MIP MKNK1 MLEC MLLT1 MLLT3 MLLT6 MMAA MMRN1 MOB3C MORN1 MRC1 MRFAP1L1 MRPL10 MRPL44 MRPL53 MS4A1 MS4A2 MSH5 MSI2 MSR1 MSRB1 MSRB3 MTA1 MTA2 MTERF3 MTG1 MTRES1 MTTP MUC16 MYEF2 MYO3B MYO5C MYO7A MYO9B MYOM1 MYPOP NAA15 NAA35 NAALADL2 NANS NAP1L5 NAT8 NCEH1 NDUFA6 NDUFS2 NDUFS6 NEK7 NET1 NEURL1 NFASC NFIA NFKB2 NFS1 NHLRC2 NIBAN3 NKD1 NLK NMT1 NOP2 NOP53 NPAT NPL NR3C2 NRP1 NT5M NUCB1 NUP50 NXNL2 OMD OR13C5 OR2A1 OR2A7 OR2AJ1 OR2H2 OR7C1 OXSR1 P2RY12 P2RY14 PABPC3 PACSIN1 PALD1 PALS1 PAPOLA PARK7 PARP3 PAX5 PBX2 PCLAF PCSK1 PCYT1A PDE10A PDGFD PDS5B PDZD2 PDZD8 PEBP4 PFN1 PHF1 PHF20 PHLPP1 PIGL PIGT PIGV PIK3IP1 PIK3R1 PIP4P2 PITPNC1 PITRM1 PJVK PKHD1L1 PKIA PLA2G1B PLAAT4 PLCL1 PLCXD3 PLEKHA3 PLEKHA5 PLK1 PLOD2 PLPPR2 PMPCB PNRC1 PODXL POGK POLDIP3 POLR3G POMT1 POP4 PPDPF PPFIA3 PPIA PPM1D PPP1R12B PPP1R17 PPP1R3B PPP3CB PRDM16 PRDX2 PREX1 PRKACG PRKD1 PRMT8 PRPF6 PRR14L PRR15 PRR36 PRSS12 PRSS36 PSMA3 PSMG1 PSPC1 PTAFR PTGDR2 PTOV1 PTPN14 PTPN18 PTPN7 PTPRG PTRH2 PTTG1IP QDPR QRFP RAB18 RAB1A RAB31 RAB3IL1 RADIL RAET1E RALGDS RALGPS1 RAPGEF2 RARB RARS1 RASSF6 RBMXL1 RCC2 RCN2 REC114 RELL1 REPS1 RFC3 RFTN2 RGPD2 RGS2 RGS3 RGS6 RHEX RIMS2 RNF11 RNF114 RNF139 RNF168 RNF19B RNF212 RNFT2 RNLS RO60 RORA RPAIN RPH3AL RPL22 RPS11 RPS25 RPS6KC1 RRM2B RRP1 RSRP1 RTP4 RWDD2A RXRA S100A4 S1PR1 S1PR3 SAAL1 SAE1 SART3 SAXO6 SCAP SCD SCN3B SCNN1A SDCCAG8 SDHAF1 SDK2 SDR42E2 SEMA3C SEMA5A SENP1 SEPHS2 SERINC3 SERPINA1 SERTAD2 SETMAR SFTPA2 SFTPC SGCZ SH2D7 SH3TC2 SHE SIDT2 SIKE1 SIPA1L3 SIRPD SIRT3 SKAP1 SKIC8 SLC10A1 SLC15A3 SLC16A14 SLC1A6 SLC23A3 SLC24A1 SLC25A38 SLC25A45 SLC27A2 SLC29A3 SLC30A3 SLC35A4 SLC35B2 SLC35F3 SLC39A11 SLC39A3 SLC43A2 SLC5A10 SLC6A11 SLC9A9 SLCO4C1 SLITRK5 SMAD2 SMARCA2 SMG1 SMOC1 SMOX SNAI1 SNRNP200 SNRNP40 SNRPE SNX10 SNX19 SOCS6 SOX5 SP110 SPATA31H1 SPC25 SPRYD7 SPTY2D1 SRBD1 SREK1 SRI SRM SRP54 SRSF3 SRSF6 SSB SSBP2 ST8SIA1 ST8SIA6 STAM2 STAP2 STARD13 STARD6 STAT5A STAT5B STIM1 STK36 STXBP5 STXBP5L STXBP6 SUMO4 SUPV3L1 SUV39H2 SYNE3 SYNE4 SYT1 TAB2 TADA2A TAF1A TAGLN2 TARS1 TAS1R1 TBC1D14 TBX15 TCOF1 TCP11L2 TCTN1 TECTA TESC TEX2 TEX22 TGFBR2 TGIF2 THAP2 THOC6 TJP1 TM9SF3 TMC8 TMCC2 TMEM117 TMEM160 TMEM176B TMEM184B TMEM196 TMEM203 TMEM240 TMEM254 TMEM37 TMT1B TNFRSF13C TNNT3 TNRC18 TNXB TONSL TOX TPCN1 TPD52 TPRN TRABD2A TRIB1 TRIM13 TRIM14 TRIM23 TRIM24 TRIM35 TRIM46 TRIM61 TRPC3 TRPM2 TSACC TSC22D1 TSLP TSPAN12 TSPAN31 TSPYL4 TSR3 TTC36 TTC9C TTLL3 TUBA1C TUBB4A TULP3 TWIST1 UBE2J2 UGT2B28 UHRF1 UMAD1 UNC5B UNC80 USP44 VAMP4 VAV3 VCAN VDR VEGFB VEZF1 VILL VMA12 VPS29 VPS41 VPS8 VWA8 WDFY2 WDR7 WNT8B XPNPEP1 XRRA1 YAE1 ZAN ZBED4 ZBTB20 ZC2HC1A ZCCHC7 ZDHHC1 ZDHHC19 ZDHHC2 ZEB2 ZFR ZFYVE1 ZFYVE9 ZMYND12 ZNF136 ZNF239 ZNF267 ZNF276 ZNF334 ZNF345 ZNF358 ZNF395 ZNF443 ZNF501 ZNF510 ZNF521 ZNF534 ZNF540 ZNF597 ZNF624 ZNF70 ZNF704 ZNF768 ZNF773 ZNF804B ZNF85 ZNF879 ZNF93 ZNRF1 ZSCAN1 ZSCAN21
Column: 41588_2024_1754_MOESM4_ESM.xlsx-Supplementary_Table_S7A_-_Cell--Unnamed_2

Genes (878): A2M ABCB11 ABCB5 ABHD1 ABHD3 ABR ABTB1 ABTB3 ACAD8 ACOT4 ACP6 ACSF2 ACTB ADAMTS12 ADAMTS16 ADAMTS6 ADAMTS7 ADCY10 ADCY6 ADGRB2 ADGRG6 ADORA2B AFAP1L1 AFG2B AFG3L2 AGFG2 AGR2 AHR AIF1 AK5 AKAP10 AKT3 AKTIP ALCAM ALDH1A1 ALDH9A1 ALDOB ALPG AMZ1 ANK1 ANK2 ANKRD12 ANKRD18B ANP32D ANTXR1 ANTXR2 ANXA9 AOAH AP2A2 APMAP ARHGAP15 ARHGAP21 ARHGAP9 ARHGEF1 ARHGEF16 ARID3A ARID5B ARIH1 ARL13B ARL17A ARL6IP6 ARMC6 ARMH1 ARPC5L ARRB1 ASAH2 ASB15 ASB7 ASCL3 ATG7 ATP13A2 ATP6V0D1 ATP6V1C2 ATP6V1H ATP9A ATPSCKMT ATXN1 B3GNT3 B3GNT7 BAALC BATF2 BCAS2 BCL2 BLOC1S5 BLOC1S6 BNC2 BNIP3L BOK BORCS8 BRD10 BSDC1 BTF3L4 BTNL2 C2CD4D C2orf81 C4orf46 C5orf34 C6orf58 C8orf58 C8orf76 CADM2 CALM3 CALR CAPN5 CAPNS1 CARD11 CASC3 CASP3 CC2D2B CCDC102A CCDC154 CCDC191 CCDC85C CCDC88C CCNE2 CCR6 CCS CCT4 CCT8 CD163 CD27 CD3E CD4 CD5 CD84 CDC16 CDC42BPA CDCA3 CDH20 CDH6 CDKAL1 CDO1 CDV3 CEACAM21 CEBPZOS CEMIP2 CENPE CEP128 CEP250 CEP290 CEP72 CEP78 CES2 CETN3 CFAP276 CFAP61 CHAF1A CHID1 CHN2 CHRM5 CHTF18 CIB1 CINP CISD2 CLDN15 CLDN6 CLGN COG8 COL25A1 COL2A1 COL6A2 COL6A5 COMMD10 COMMD2 COMP COPA COPB2 COPS5 CORO1C COX20 CPE CPTP CRACD CRISP2 CRKL CRYL1 CTNNA1 CTNNA3 CTNND2 CTPS1 CXCL14 CYBRD1 CYP17A1 CYP3A7 CYP4F3 CYP7B1 CYRIA DAPL1 DARS2 DCDC2B DCUN1D1 DDI2 DDR1 DDX51 DDX60 DECR1 DERL1 DHRS7B DHX29 DHX9 DLGAP3 DNAAF5 DNAJC25 DNAJC27 DNAJC28 DNAJC30 DNAJC6 DNM1 DNM3 DNMT3L DOCK1 DPEP3 DPF3 DPP7 DRC2 DSEL DUSP1 DUSP12 DUSP22 DUSP28 DYNLT2B E2F3 E2F6 EBF1 EDEM2 EHD2 EHHADH EIF2AK2 EIF2B5 EIF2S3B EIF4E3 EIF5A2 EIF6 ELAVL4 ELF5 ELMO1 EMC8 ENAM EPB41L5 EPDR1 EPHA2 ERF ERMARD ERO1A ESRP1 ETFA ETNK2 ETV2 ETV3 EWSR1 EXOC3L4 EXOC6B F12 FAM110D FAM194C FAM217B FAM227B FAM234B FASN FBLN5 FBN1 FBRSL1 FBXL17 FBXL18 FBXO46 FBXO7 FCGR2B FCN1 FDX1 FEM1C FER1L6 FGFR3 FHL3 FN3KRP FNBP4 FNDC10 FNDC3B FNIP1 FOSL1 FOXJ3 FOXP2 FUT1 FXN G6PC3 GADD45GIP1 GART GCNT2 GCNT3 GCSAML GIMAP1 GIPC2 GJB5 GLG1 GLYATL3 GNG7 GNGT2 GNPAT GOLGA6A GOLGA8K GON4L GPATCH3 GPR135 GPR141 GPR75-ASB3 GRHPR GRIK5 GRIP2 GSDMA GSDMD GTF2H5 GUK1 GULP1 GYPA GYS1 GYS2 H2AC16 H2AC21 H3C10 H3C3 HAX1 HCN3 HDHD3 HECTD1 HES1 HGH1 HIF1A HINT2 HIP1R HMGXB3 HOMER2 HOXA3 HOXA6 HRH4 HS3ST1 HTR6 HTRA4 IFNB1 IFT140 IFT88 IGF2BP3 IGLL1 IGSF3 IKZF2 IL12RB2 IL17RC IL18R1 IL33R IL7 INPP4B INPP5D INPP5K INTS7 IPO7 IPPK IQGAP2 IRF2 ISOC1 ITGB2 ITPKC ITPRIP ITSN2 JPH3 KAT2B KAT6B KATNAL1 KATNAL2 KATNB1 KCNJ10 KCNJ14 KCNJ16 KCNMA1 KCNQ4 KCTD11 KCTD16 KCTD20 KCTD3 KIF17 KIF21B KIF4B KLHL25 KNL1 KRI1 KRT1 KYAT1 L3HYPDH L3MBTL2 LAIR1 LANCL2 LAPTM4B LARGE1 LAT LGALS1 LGALS3 LGALS8 LHFPL7 LINGO1 LIPI LMO4 LMO7 LRATD1 LRFN3 LRIG1 LRRC37A2 LRRC39 LRRC4C LRRC7 LRRC8C LSM1 LYPLA1 LZTFL1 MAK16 MALL MAN1B1 MAP3K10 MAP4K3 MAPK7 MAPRE1 MARK4 MBOAT1 MBP MBTPS1 MCF2L MCF2L2 MDGA2 MED12L MED17 MEGF6 MEIOC METTL9 MIA2 MIOS MIP MKNK1 MLEC MLLT1 MLLT3 MLLT6 MMAA MMRN1 MOB3C MORN1 MRC1 MRFAP1L1 MRPL10 MRPL44 MRPL53 MS4A1 MS4A2 MSH5 MSI2 MSR1 MSRB1 MSRB3 MTA1 MTA2 MTERF3 MTG1 MTRES1 MTTP MUC16 MYEF2 MYO3B MYO5C MYO7A MYO9B MYOM1 MYPOP NAA15 NAA35 NAALADL2 NANS NAP1L5 NAT8 NCEH1 NDUFA6 NDUFS2 NDUFS6 NEK7 NET1 NEURL1 NFASC NFIA NFKB2 NFS1 NHLRC2 NIBAN3 NKD1 NLK NMT1 NOP2 NOP53 NPAT NPL NR3C2 NRP1 NT5M NUCB1 NUP50 NXNL2 OMD OR13C5 OR2A1 OR2A7 OR2AJ1 OR2H2 OR7C1 OXSR1 P2RY12 P2RY14 PABPC3 PACSIN1 PALD1 PALS1 PAPOLA PARK7 PARP3 PAX5 PBX2 PCLAF PCSK1 PCYT1A PDE10A PDGFD PDS5B PDZD2 PDZD8 PEBP4 PFN1 PHF1 PHF20 PHLPP1 PIGL PIGT PIGV PIK3IP1 PIK3R1 PIP4P2 PITPNC1 PITRM1 PJVK PKHD1L1 PKIA PLA2G1B PLAAT4 PLCL1 PLCXD3 PLEKHA3 PLEKHA5 PLEKHG7 PLK1 PLOD2 PLPPR2 PMPCB PNRC1 PODXL POGK POLDIP3 POLR3G POMT1 POP4 PPDPF PPFIA3 PPIA PPM1D PPP1R12B PPP1R17 PPP1R3B PPP3CB PRDM16 PRDX2 PREX1 PRKACG PRKD1 PRMT8 PRPF6 PRR14L PRR15 PRSS12 PRSS36 PSMA3 PSMG1 PSPC1 PTAFR PTGDR2 PTOV1 PTPN14 PTPN18 PTPN7 PTPRG PTRH2 PTTG1IP QDPR QRFP RAB18 RAB1A RAB31 RAB3IL1 RADIL RAET1E RALGDS RALGPS1 RAPGEF2 RARB RARS1 RASSF6 RBMXL1 RCC2 RCN2 REC114 RELL1 REPS1 RFC3 RFTN2 RGPD2 RGS2 RGS3 RGS6 RHEX RIMS2 RNF11 RNF114 RNF139 RNF168 RNF19B RNF212 RNFT2 RNLS RO60 RORA RPAIN RPH3AL RPL22 RPS11 RPS25 RPS6KC1 RRM2B RRP1 RSRP1 RTP4 RWDD2A RXRA S100A4 S1PR1 S1PR3 SAAL1 SAE1 SART3 SAXO6 SCAP SCD SCN3B SCNN1A SDCCAG8 SDHAF1 SDK2 SDR42E2 SEMA3C SEMA5A SENP1 SEPHS2 SEPTIN4 SERINC3 SERPINA1 SERTAD2 SETMAR SFTPA2 SFTPC SGCZ SH2D7 SH3TC2 SHE SIDT2 SIKE1 SIPA1L3 SIRPD SIRT3 SKAP1 SKIC8 SLC10A1 SLC15A3 SLC16A14 SLC1A6 SLC23A3 SLC24A1 SLC25A38 SLC25A45 SLC27A2 SLC29A3 SLC30A3 SLC35A4 SLC35B2 SLC35F3 SLC39A11 SLC39A3 SLC43A2 SLC5A10 SLC6A11 SLC9A9 SLCO4C1 SLITRK5 SMAD2 SMARCA2 SMG1 SMOC1 SMOX SNAI1 SNRNP200 SNRNP40 SNRPE SNX10 SNX19 SOCS6 SOX5 SP110 SPATA31H1 SPC25 SPRYD7 SPTY2D1 SRBD1 SREK1 SRI SRM SRP54 SRSF3 SRSF6 SSB SSBP2 ST8SIA1 ST8SIA6 STAM2 STAP2 STARD13 STARD6 STAT5A STAT5B STIM1 STK36 STXBP5 STXBP5L STXBP6 SUMO4 SUPV3L1 SUV39H2 SYNE3 SYNE4 SYT1 TAB2 TADA2A TAF1A TAGLN2 TARS1 TAS1R1 TBC1D14 TBX15 TCOF1 TCP11L2 TCTN1 TECTA TESC TEX2 TEX22 TGFBR2 TGIF2 THAP2 THOC6 TJP1 TM9SF3 TMC8 TMCC2 TMEM117 TMEM160 TMEM176B TMEM184B TMEM196 TMEM203 TMEM240 TMEM254 TMEM37 TMT1B TNFRSF13C TNNT3 TNRC18 TNXB TONSL TOX TPCN1 TPD52 TPRN TRABD2A TRIB1 TRIM13 TRIM14 TRIM23 TRIM24 TRIM35 TRIM46 TRIM61 TRPC3 TRPM2 TSACC TSC22D1 TSLP TSPAN12 TSPAN31 TSPYL4 TSR3 TTC36 TTC9C TTLL3 TUBA1C TUBB4A TULP3 TWIST1 UBE2J2 UGT2B28 UHRF1 UMAD1 UNC5B UNC80 USP44 VAMP4 VAV3 VCAN VDR VEGFB VEZF1 VILL VMA12 VPS29 VPS41 VPS8 VWA8 WDFY2 WDR7 WNT8B XPNPEP1 XRRA1 YAE1 ZAN ZBED4 ZBTB20 ZC2HC1A ZCCHC7 ZDHHC1 ZDHHC19 ZDHHC2 ZEB2 ZFR ZFYVE1 ZFYVE9 ZMYND12 ZNF136 ZNF239 ZNF267 ZNF276 ZNF334 ZNF345 ZNF358 ZNF395 ZNF443 ZNF501 ZNF510 ZNF521 ZNF534 ZNF540 ZNF597 ZNF624 ZNF70 ZNF704 ZNF768 ZNF773 ZNF804B ZNF85 ZNF879 ZNF93 ZNRF1 ZSCAN1 ZSCAN21
Column: 41588_2024_1754_MOESM4_ESM.xlsx-Supplementary_Table_S7A_-_Cell--Unnamed_3

Genes (805): A2M AACS ABCG1 ABHD6 ABLIM1 ABLIM2 ABR ACAD10 ACKR4 ACOT7 ACTR2 ADAM32 ADAMTS17 ADAMTS3 ADAMTS8 ADGRB3 ADGRL3 AFDN AFG1L AFG2A AGR2 AGTR1 AIRE AK4 AK5 AK9 AKAP5 ALDH1A1 ALDH1L2 ALDOB ALKBH5 AMPD2 ANAPC2 ANAPC5 ANK1 ANKHD1 ANKHD1-EIF4EBP3 ANKMY2 ANKRD31 ANKRD35 ANKRD49 ANKRD53 ANKS4B ANO10 ANXA3 ANXA6 AQP10 ARAP1 ARHGAP19 ARHGAP22 ARHGAP42 ARHGEF10L ARHGEF33 ARID5B ARK2C ARL16 ARL6IP6 ARPC1A ART5 ASB16 ASTE1 ATCAY ATG9A ATOH8 ATP2C1 ATP5MF-PTCD1 ATP5MGL AVPI1 AXDND1 AXL BAHCC1 BANP BCL2L11 BCL2L13 BHLHE22 BIRC5 BMI1 BMP6 BMPR1B BORCS8 BRCA1 BRCA2 BRD8 BRF2 BTBD18 BTBD8 BTLA BTN3A1 C17orf100 C22orf39 C4BPB C4orf33 C5orf15 C5orf24 C7orf57 CADM1 CADPS2 CAMKMT CASC3 CASP8AP2 CASTOR2 CBR1 CBX5 CC2D2B CCDC106 CCDC121 CCDC127 CCDC141 CCDC169 CCDC40 CCDC90B CCL4L2 CCN6 CCNB1IP1 CCND1 CD33 CD46 CDC25B CDH3 CDH7 CDHR3 CDK6 CDK7 CDKAL1 CELA2B CELF5 CELSR1 CEP83 CEP89 CERS4 CFAP20 CHD1L CHDH CHMP4B CHRFAM7A CHRM3 CHST14 CHSY3 CHURC1 CITED2 CLEC18B CLEC3B CLSTN2 CLYBL CNEP1R1 CNPY4 CNTD1 CNTN4 CNTNAP2 COA8 COG6 COL18A1 COL24A1 COMMD3 COX20 COX7A2L CPA6 CPNE3 CPNE8 CRACD CREBL2 CRHR2 CRPPA CSMD3 CTF1 CTNNA3 CXCL5 CXXC4 CYBA CYP2A6 CYP3A4 CYSTM1 DCAF17 DCUN1D5 DDHD2 DDR2 DGKB DGKH DGLUCY DHFR2 DHX34 DICER1 DIXDC1 DLG2 DLG4 DMRTA2 DNASE2B DNM3 DOCK1 DPP10 DPYD DRC11 DSTN DSTYK DYNLRB1 E2F3 EBF1 EDARADD EDEM1 EEF1AKMT1 EEF2K EFHB EGLN3 EHMT1 EIF1B EIF2AK1 EIF4EBP3 EIF4G3 ELAPOR1 ELAVL1 EMILIN2 ENTPD1 EOGT EPB41L5 EPGN EPHX2 EPOR EREG ESRRG ETHE1 ETV6 EWSR1 EXOC7 EXOG EYA1 EYS EZH1 F7 FAAP20 FAM110D FAM216A FAM221A FANCG FANK1 FAT3 FBLN2 FBXL20 FBXO15 FBXW12 FCN1 FCRL4 FDXR FGF20 FGFBP3 FGFR1 FHAD1 FHDC1 FHIP2A FHL2 FIGN FIGNL1 FKBPL FLG2 FLI1 FLT3 FNBP4 FNDC5 FOS FOSL2 FOXRED2 FPR3 FRMD5 FRRS1L FSCN1 FSCN2 FYB1 FYTTD1 G6PC3 GALE GALNT11 GALNTL6 GAPT GATA2 GATA6 GATAD1 GBP3 GCSAML GDF9 GLIS2 GMPR2 GNAQ GNB4 GOLGA8F GORASP1 GORASP2 GP1BA GPA33 GPC5 GPCPD1 GPHN GPI GPM6A GPN3 GPR176 GPRC5D GRTP1 GSK3B GSTA4 GTF2H2 H1-0 H2AC13 H3-5 HABP4 HAGHL HAS2 HAUS4 HDAC9 HDC HDGFL3 HHEX HIGD2A HNRNPC HNRNPK HNRNPL HNRNPR HOXA7 HS1BP3 HS2ST1 HSF1 HSPBAP1 HTR3C HUNK HVCN1 IBTK ICAM1 IFRD1 IGF2R IGFBP6 IGFBP7 IGSF8 IKZF2 IL12RB2 IL27 IL2RB IMPA2 INKA1 INPP4B IRF8 IRS1 ITGB5 ITIH2 ITPRIP JAG1 KALRN KCNAB1 KCNAB3 KCNH7 KCNJ5 KCNMA1 KCTD18 KDM1A KIAA0513 KIF13A KIF20A KIFAP3 KLF1 KLHL3 KPTN KRTCAP2 LACTB LAPTM4B LATS2 LBH LDAH LDHB LFNG LGI2 LILRB4 LIN7C LINGO2 LMNA LMO2 LMTK2 LNX2 LOXL1 LRFN2 LRIG1 LRIG3 LRMDA LRP6 LRRC36 LRRC53 LRRFIP1 LRRFIP2 LRRTM2 LRSAM1 LSAMP LTBP1 LY86 LYNX1 LYST LZTFL1 MACO1 MAGI1 MAGI2 MAK MAN2C1 MAP3K11 MAP4K3 MATK MBD5 MBOAT2 MCCC2 MEAF6 MED18 MED26 MED29 MEFV MEIS1 METAP1 METTL8 MGAM MIA2 MICALL1 MINDY2 MISP3 MKNK2 MKX MLANA MLC1 MLN MLXIP MME MMP25 MND1 MNDA MOB2 MPIG6B MRFAP1 MRPL18 MRPS22 MRS2 MS4A1 MTAP MTMR6 MTSS1 MTSS2 MVK MYCBPAP MYG1 MYH9 MYRIP NAALADL2 NAPEPLD NCAPD3 NCR1 NDUFB1 NECAB3 NEDD4L NEMF NEU4 NFE2L2 NFIA NFKBIL1 NHLRC2 NIBAN1 NKAIN2 NLRP12 NLRX1 NMD3 NMRK1 NOCT NOP9 NOTCH1 NPIPB13 NPIPB4 NPTX2 NR1H3 NR6A1 NT5C3A NT5DC2 NTM NUDT15 NUP133 NUP153 NUP35 OARD1 OBSCN ODAD3 OGG1 OR1N2 OR2L13 OR52N4 OR7C1 ORC2 OSGEP P2RX5 PABPC1L PACS2 PAG1 PALD1 PAQR7 PATE4 PATL2 PCDH9 PCK1 PCNX2 PCNX3 PCSK5 PDCD1LG2 PDCL2 PDE7A PDZD2 PDZD8 PECAM1 PES1 PEX5L PFDN1 PFDN5 PGAP1 PGAP4 PGM3 PHF5A PIANP PIAS1 PIGR PIGV PIK3CA PIK3R6 PINK1 PITPNM3 PKM PKP3 PLCB1 PLEKHB1 PLEKHD1 PLSCR4 PML PNMT POLA2 POLQ POMK POP5 POU2F1 PPIC PPP1R14B PPP1R16B PPP2CB PPWD1 PRDM16 PRICKLE2 PRKACB PRKAR2B PRKG2 PROSER2 PRPH2 PSMC2 PSMD2 PSMF1 PTBP1 PTH2R PTPN2 PTPRC PTPRG PTPRK PTPRN2 PTRHD1 PTS PVR QTGAL RAB27A RAB31 RABGGTA RABL6 RAD50 RAD51B RALGDS RAN RARB RARRES1 RB1 RBM19 RBMS3 RCSD1 RD3L RDH10 RDH13 REL RFFL RFX5 RGPD1 RGS1 RHEX RHOH RHOT1 RHOT2 RIC8A RIMS2 RMDN1 RNF168 RNF212 RNF213 RNF217 RNFT2 RNLS ROBO2 RPL3 RPS27L RPUSD4 RSRC1 RSRC2 RTKN RUMY1 RUNDC3B S100A11 SAA2 SANBR SASS6 SCAI SCN3A SCN8A SDCCAG8 SEC14L2 SELENOM SELP SEMA6C SEPTIN9 SFMBT2 SFXN5 SGF29 SH2D4B SH3BP4 SH3RF1 SH3RF3 SHANK2 SHCBP1 SHD SHISA3 SIRT5 SLA SLC16A13 SLC16A14 SLC23A1 SLC25A15 SLC26A5 SLC2A5 SLC34A2 SLC38A12 SLC39A10 SLC45A4 SLCO5A1 SMAD4 SMCO1 SMG6 SMIM20 SMPD2 SMPDL3B SNAPC5 SNRK SNRPF SNTB1 SNX30 SOFU1 SORL1 SP7 SPAG16 SPAG17 SPAG7 SPATA7 SPDYE1 SPNS3 SPON1 SPTLC2 SPTY2D1 SRCAP SRGAP2 SSBP2 SSBP3 ST18 ST3GAL1 ST7 ST8SIA6 STAB2 STAC STK36 STMN1 SUCLG2 SWT1 SYNE3 SYNRG SZT2 TACO1 TACSTD2 TAF4B TAMM41 TANGO2 TAOK1 TCF12 TCF7L2 TCHP TCTN1 TENM2 TENM4 TEX22 TFDP2 TFIP11 TG THBD TIMM10 TLE1 TLE3 TLR3 TMCO4 TMEFF2 TMEM139 TMEM150C TMEM179B TMEM200A TMEM222 TMEM33 TMEM87A TMPRSS12 TNFRSF13C TNFRSF14 TOX TPGS2 TPR TPSB2 TPSG1 TRANK1 TRAPPC5 TREX1 TRIM24 TRMT10B TRMT2A TRMT6 TRNT1 TRPC6 TTBK2 TTC21A TTLL10 TUBE1 TXNDC8 TYW1 TYW5 UBASH3A UBE2D1 UBE2E1 UBE2H UBE2K UBE2M UBE2QL1 UCHL5 ULBP1 UNKL UPF2 UROD USP12 USP32 USP34 USP6 UTP3 VNN2 VOPP1 VPS37C VPS41 VSTM4 WDFY4 WDR37 WDR49 WDR59 WRAP73 WRNIP1 WWC1 YBEY YBX3 YPEL1 ZAN ZBTB16 ZBTB2 ZC2HC1B ZC3HC1 ZCCHC7 ZDHHC16 ZDHHC20 ZER1 ZFHX2 ZMIZ1 ZMYND11 ZNF107 ZNF143 ZNF251 ZNF281 ZNF319 ZNF485 ZNF521 ZNF532 ZNF546 ZNF560 ZNF566 ZNF626 ZNF629 ZNF662 ZNF676 ZNF691 ZNF714 ZNF718 ZNF74 ZNF804A ZNF852 ZNF90 ZNHIT6 ZRANB2 ZSCAN30 ZSCAN5A
Column: 41588_2024_1754_MOESM4_ESM.xlsx-Supplementary_Table_7B_-_Cell-t-Unnamed_2

Genes (805): A2M AACS ABCG1 ABHD6 ABLIM1 ABLIM2 ABR ACAD10 ACKR4 ACOT7 ACTR2 ADAM32 ADAMTS17 ADAMTS3 ADAMTS8 ADGRB3 ADGRL3 AFDN AFG1L AFG2A AGR2 AGTR1 AIRE AK4 AK5 AK9 AKAP5 ALDH1A1 ALDH1L2 ALDOB ALKBH5 AMPD2 ANAPC2 ANAPC5 ANK1 ANKHD1 ANKHD1-EIF4EBP3 ANKMY2 ANKRD31 ANKRD35 ANKRD49 ANKRD53 ANKS4B ANO10 ANXA3 ANXA6 AQP10 ARAP1 ARHGAP19 ARHGAP22 ARHGAP42 ARHGEF10L ARHGEF33 ARID5B ARK2C ARL16 ARL6IP6 ARPC1A ART5 ASB16 ASTE1 ATCAY ATG9A ATOH8 ATP2C1 ATP5MF-PTCD1 ATP5MGL AVPI1 AXDND1 AXL BAHCC1 BANP BCL2L11 BCL2L13 BHLHE22 BIRC5 BMI1 BMP6 BMPR1B BORCS8 BRCA1 BRCA2 BRD8 BRF2 BTBD18 BTBD8 BTLA BTN3A1 C17orf100 C22orf39 C4BPB C4orf33 C5orf15 C5orf24 C7orf57 CADM1 CADPS2 CAMKMT CASC3 CASP8AP2 CASTOR2 CBR1 CBX5 CC2D2B CCDC106 CCDC121 CCDC127 CCDC141 CCDC169 CCDC40 CCDC90B CCL4L1 CCN6 CCNB1IP1 CCND1 CD33 CD46 CDC25B CDH3 CDH7 CDHR3 CDK6 CDK7 CDKAL1 CELA2B CELF5 CELSR1 CEP83 CEP89 CERS4 CFAP20 CHD1L CHDH CHMP4B CHRFAM7A CHRM3 CHST14 CHSY3 CHURC1 CITED2 CLEC18B CLEC3B CLSTN2 CLYBL CNEP1R1 CNPY4 CNTD1 CNTN4 CNTNAP2 COA8 COG6 COL18A1 COL24A1 COMMD3 COX20 COX7A2L CPA6 CPNE3 CPNE8 CRACD CREBL2 CRHR2 CRPPA CSMD3 CTF1 CTNNA3 CXCL5 CXXC4 CYBA CYP2A6 CYP3A4 CYSTM1 DCAF17 DCUN1D5 DDHD2 DDR2 DGKB DGKH DGLUCY DHFR2 DHX34 DICER1 DIXDC1 DLG2 DLG4 DMRTA2 DNASE2B DNM3 DOCK1 DPP10 DPYD DRC11 DSTN DSTYK DYNLRB1 E2F3 EBF1 EDARADD EDEM1 EEF1AKMT1 EEF2K EFHB EGLN3 EHMT1 EIF1B EIF2AK1 EIF4EBP3 EIF4G3 ELAPOR1 ELAVL1 EMILIN2 ENTPD1 EOGT EPB41L5 EPGN EPHX2 EPOR EREG ESRRG ETHE1 ETV6 EWSR1 EXOC7 EXOG EYA1 EYS EZH1 F7 FAAP20 FAM110D FAM216A FAM221A FANCG FANK1 FAT3 FBLN2 FBXL20 FBXO15 FBXW12 FCN1 FCRL4 FDXR FGF20 FGFBP3 FGFR1 FHAD1 FHDC1 FHIP2A FHL2 FIGN FIGNL1 FKBPL FLG2 FLI1 FLT3 FNBP4 FNDC5 FOS FOSL2 FOXRED2 FPR3 FRMD5 FRRS1L FSCN1 FSCN2 FYB1 FYTTD1 G6PC3 GALE GALNT11 GALNTL6 GAPT GATA2 GATA6 GATAD1 GBP3 GCSAML GDF9 GLIS2 GMPR2 GNAQ GNB4 GOLGA8F GORASP1 GORASP2 GP1BA GPA33 GPC5 GPCPD1 GPHN GPI GPM6A GPN3 GPR176 GPRC5D GRTP1 GSK3B GSTA4 GTF2H2 H1-0 H2AC13 H3-5 HABP4 HAGHL HAS2 HAUS4 HDAC9 HDC HDGFL3 HHEX HIGD2A HNRNPC HNRNPK HNRNPL HNRNPR HOXA7 HS1BP3 HS2ST1 HSF1 HSPBAP1 HTR3C HUNK HVCN1 IBTK ICAM1 IFRD1 IGF2R IGFBP6 IGFBP7 IGSF8 IKZF2 IL12RB2 IL27 IL2RB IMPA2 INKA1 INPP4B IQCJ-SCHIP1 IRF8 IRS1 ITGB5 ITIH2 ITPRIP JAG1 KALRN KCNAB1 KCNAB3 KCNH7 KCNJ5 KCNMA1 KCTD18 KDM1A KIAA0513 KIF13A KIF20A KIFAP3 KLF1 KLHL3 KPTN KRTCAP2 LACTB LAPTM4B LATS2 LBH LDAH LDHB LFNG LGI2 LILRB4 LIN7C LINGO2 LMNA LMO2 LMTK2 LNX2 LOXL1 LRFN2 LRIG1 LRIG3 LRMDA LRP6 LRRC36 LRRC53 LRRFIP1 LRRFIP2 LRRTM2 LRSAM1 LSAMP LTBP1 LY86 LYNX1 LYST LZTFL1 MACO1 MAGI1 MAGI2 MAK MAN2C1 MAP3K11 MAP4K3 MATK MBD5 MBOAT2 MCCC2 MEAF6 MED18 MED26 MED29 MEFV MEIS1 METAP1 METTL8 MGAM MIA2 MICALL1 MINDY2 MKNK2 MKX MLANA MLC1 MLN MLXIP MME MMP25 MND1 MNDA MOB2 MPIG6B MRFAP1 MRPL18 MRPS22 MRS2 MS4A1 MTAP MTMR6 MTSS1 MTSS2 MVK MYCBPAP MYG1 MYH9 MYRIP NAALADL2 NAPEPLD NCAPD3 NCR1 NDUFB1 NECAB3 NEDD4L NEMF NEU4 NFE2L2 NFIA NFKBIL1 NHLRC2 NIBAN1 NKAIN2 NLRP12 NLRX1 NMD3 NMRK1 NOCT NOP9 NOTCH1 NPIPB4 NPTX2 NR1H3 NR6A1 NT5C3A NT5DC2 NTM NUDT15 NUP133 NUP153 NUP35 OARD1 OBSCN ODAD3 OGG1 OR1N2 OR2L13 OR52N4 OR7C1 ORC2 OSGEP P2RX5 PABPC1L PACS2 PAG1 PALD1 PAQR7 PATE4 PATL2 PCDH9 PCK1 PCNX2 PCNX3 PCSK5 PDCD1LG2 PDCL2 PDE7A PDZD2 PDZD8 PECAM1 PES1 PEX5L PFDN1 PFDN5 PGAP1 PGAP4 PGBD3 PGM3 PHF5A PIANP PIAS1 PIGR PIGV PIK3CA PIK3R6 PINK1 PITPNM3 PKM PKP3 PLCB1 PLEKHB1 PLEKHD1 PLSCR4 PML PNMT POLA2 POLQ POMK POP5 POU2F1 PPIC PPP1R14B PPP1R16B PPP2CB PPWD1 PRDM16 PRICKLE2 PRKACB PRKAR2B PRKG2 PROSER2 PRPH2 PSMC2 PSMD2 PSMF1 PTBP1 PTH2R PTPN2 PTPRC PTPRG PTPRK PTPRN2 PTRHD1 PTS PVR QTGAL RAB27A RAB31 RABGGTA RABL6 RAD50 RAD51B RALGDS RAN RARB RARRES1 RB1 RBM19 RBMS3 RCSD1 RD3L RDH10 RDH13 REL RFFL RFX5 RGPD1 RGS1 RHEX RHOH RHOT1 RHOT2 RIC8A RIMS2 RMDN1 RNF168 RNF212 RNF213 RNF217 RNFT2 RNLS ROBO2 RPL3 RPS27L RPUSD4 RSRC1 RSRC2 RTKN RUMY1 RUNDC3B S100A11 SAA2 SANBR SASS6 SCAI SCN3A SCN8A SDCCAG8 SEC14L2 SELENOM SELP SEMA6C SFMBT2 SFXN5 SGF29 SH2D4B SH3BP4 SH3RF1 SH3RF3 SHANK2 SHCBP1 SHD SHISA3 SIRT5 SLA SLC16A13 SLC16A14 SLC23A1 SLC25A15 SLC26A5 SLC2A5 SLC34A2 SLC38A12 SLC39A10 SLC45A4 SLCO5A1 SMAD4 SMCO1 SMG6 SMIM20 SMPD2 SMPDL3B SNAPC5 SNRK SNRPF SNTB1 SNX30 SOD2 SOFU1 SORL1 SP7 SPAG16 SPAG17 SPAG7 SPATA7 SPDYE1 SPNS3 SPON1 SPTLC2 SPTY2D1 SRCAP SRGAP2 SSBP2 SSBP3 ST18 ST3GAL1 ST7 ST8SIA6 STAB2 STAC STK36 STMN1 SUCLG2 SWT1 SYNE3 SYNRG SZT2 TACO1 TACSTD2 TAF4B TAMM41 TANGO2 TAOK1 TCF12 TCF7L2 TCHP TCTN1 TENM2 TENM4 TEX22 TFDP2 TFIP11 TG THBD TIMM10 TLE1 TLE3 TLR3 TMCO4 TMEFF2 TMEM139 TMEM150C TMEM179B TMEM200A TMEM222 TMEM33 TMEM87A TMPRSS12 TNFRSF13C TNFRSF14 TOX TPGS2 TPR TPSB2 TPSG1 TRANK1 TRAPPC5 TREX1 TRIM24 TRMT10B TRMT2A TRMT6 TRNT1 TRPC6 TTBK2 TTC21A TTLL10 TUBE1 TXNDC8 TYW1 TYW5 UBASH3A UBE2D1 UBE2E1 UBE2H UBE2K UBE2M UBE2QL1 UCHL5 ULBP1 UNKL UPF2 UROD USP12 USP32 USP34 USP6 UTP3 VNN2 VOPP1 VPS37C VPS41 VSTM4 WDFY4 WDR37 WDR49 WDR59 WRAP73 WRNIP1 WWC1 YBEY YBX3 YPEL1 ZAN ZBTB16 ZBTB2 ZC2HC1B ZC3HC1 ZCCHC7 ZDHHC16 ZDHHC20 ZER1 ZFHX2 ZMIZ1 ZMYND11 ZNF107 ZNF143 ZNF251 ZNF281 ZNF319 ZNF485 ZNF521 ZNF532 ZNF546 ZNF560 ZNF566 ZNF626 ZNF629 ZNF662 ZNF676 ZNF691 ZNF714 ZNF718 ZNF74 ZNF804A ZNF852 ZNF90 ZNHIT6 ZRANB2 ZSCAN30 ZSCAN5A
Column: 41588_2024_1754_MOESM4_ESM.xlsx-Supplementary_Table_7B_-_Cell-t-Unnamed_3

Genes (103): ADAMTS19 AGTRAP ANG ANKRD7 API5 ATN1 ATP8B2 BZW1 CAPN14 CCDC9 CDCP1 CEP55 CHRNA1 CLDN34 CMC2 CNOT12 COL1A2 CPA3 CPTP CTDP1 CTRB2 CYTL1 DZIP1 ECHDC1 EIF2B1 ELOVL2 ENPP3 FSCN2 GARRE1 GBA1 GNAI3 HAP1 HAVCR2 HDAC4 HMGN1 HOXB5 HTRA1 IGFL1 IHO1 IRF2BP1 JUP KIF20B LEMD2 LNP1 LRP5 MOG MORC4 MPP2 MYO10 MYO18A NF2 NME1 NR4A3 NRAS NXNL1 OAZ2 OR4B1 PELP1 PEX39 PEX6 PKP3 POLR3GL PPP4R2 PRDM12 PRDM5 PRR23B RAB11B RAB29 RAN RIOX1 RNF13 RPRD2 RPS27 RRP1 RRP8 SDCCAG8 SEC31A SECISBP2L SERPINB1 SFXN4 SH3BGR SLC35G1 SMAP1 SMARCA4 SNRNP40 SNX12 SRD5A2 ST8SIA3 SUSD1 TCEAL1 TERF2 TNFRSF21 TRPT1 UBB UBE2H USP6NL WDR1 WNT4 ZBTB10 ZDHHC18 ZNF160 ZNF516 ZSCAN5A
Column: 41588_2024_1754_MOESM4_ESM.xlsx-Supplementary_Table_9A_-_diffNO-Unnamed_4; 41588_2024_1754_MOESM4_ESM.xlsx-Supplementary_Table_9A_-_diffNO-Unnamed_5

Genes (103): ADAMTS19 AGTRAP ANG ANKRD7 API5 ATN1 ATP8B2 BZW1 CAPN14 CCDC9 CDCP1 CEP55 CHRNA1 CMC2 CNOT12 COL1A2 CPA3 CPTP CTDP1 CTRB2 CYTL1 DZIP1 ECHDC1 EIF2B1 ELOVL2 ENPP3 FSCN2 GARRE1 GBA1 GNAI3 HAP1 HAVCR2 HDAC4 HMGN1 HOXB5 HTRA1 IGFL1 IHO1 IRF2BP1 JUP KIF20B LEMD2 LNP1 LRP5 MOG MORC4 MPP2 MYO10 MYO18A NF2 NME1 NR4A3 NRAS NXNL1 OAZ2 OR4B1 PELP1 PEX39 PEX6 PKP3 POLR3GL PPP4R2 PRDM12 PRDM5 PRR23B RAB11B RAB29 RAN RIOX1 RNF13 RPRD2 RPS27 RRP1 RRP8 SDCCAG8 SEC31A SECISBP2L SERPINB1 SFXN4 SH3BGR SLC35G1 SMAP1 SMARCA4 SNRNP40 SNX12 SRD5A2 ST8SIA3 SUSD1 TAS2R14 TCEAL1 TERF2 TNFRSF21 TRPT1 UBB UBE2H USP6NL WDR1 WNT4 ZBTB10 ZDHHC18 ZNF160 ZNF516 ZSCAN5A
Column: 41588_2024_1754_MOESM4_ESM.xlsx-Supplementary_Table_9A_-_diffNO-Unnamed_6

Genes (123): AAR2 ACSBG2 ACTL6A ADAM30 AFAP1L1 AKAP8 ANKHD1 ANKHD1-EIF4EBP3 ASCC1 BMPR1A BSDC1 BTK C11orf24 C1QL4 CCDC15 CD300LF CFC1 CHCHD5 CIMIP2C CIRSR CLEC18A CLSTN1 CNOT12 CRIM1 CROT CYTH4 DHDDS DHX34 DNAH6 DOCK10 DPH1 DTWD1 EBF4 EFNA1 EMID1 EMX1 EOLA2 ERI2 FAM133B FGF8 GATD1 GDF2 GRK6 GSE1 GYPC HBP1 HDHD2 HOXD12 HTRA4 IL2RA ITGA2B ITGAM KMT2C L3MBTL1 LDAH LRIG3 LRRC27 MAFK MCFD2 MGAT4B MMP1 MRPL16 MRPL21 MRPL4 NCLN NDUFA2 NES NEURL2 NIPA1 NPHS1 NUP107 ODAPH OSBPL11 PCDHB1 PCSK1N PCYT1A PCYT2 PFN4 PON3 PPFIA4 RAB37 RABEPK RASGRP2 RBBP6 RCOR2 REL REM1 RFX2 RIPPLY3 RNF168 RPP30 RWDD2B SBF2 SEMA3A SLC12A7 SLC25A28 SLC35E4 SLC4A3 SYP SYT2 TAFAZZIN TMEM187 TSC2 TSC22D1 TULP3 TWSG1 ULK3 UQCC4 VANGL2 VCF2 VPS13B VSX1 WDR35 WDR70 WTIP YIPF4 ZBTB7C ZFP82 ZNF100 ZNF432 ZNF449 ZNF729 ZNF816
Column: 41588_2024_1754_MOESM4_ESM.xlsx-Supplementary_Table_9B_-_diffNO-Unnamed_4; 41588_2024_1754_MOESM4_ESM.xlsx-Supplementary_Table_9B_-_diffNO-Unnamed_5

Genes (122): AAR2 ACSBG2 ACTL6A ADAM30 AFAP1L1 AKAP8 ANKHD1 ANKHD1-EIF4EBP3 ASCC1 BMPR1A BSDC1 BTK C11orf24 C1QL4 CCDC15 CD300LF CFC1 CHCHD5 CIMIP2C CIRSR CLEC18A CLSTN1 CNOT12 CRIM1 CROT CYTH4 DHDDS DHX34 DNAH6 DOCK10 DPH1 DTWD1 EBF4 EFNA1 EMID1 EMX1 EOLA2 ERI2 FAM133B FGF8 GATD1 GDF2 GRK6 GSE1 GYPC HBP1 HDHD2 HOXD12 HTRA4 IL2RA ITGA2B ITGAM KMT2C L3MBTL1 LDAH LRIG3 LRRC27 MAFK MCFD2 MGAT4B MMP1 MRPL16 MRPL21 MRPL4 NCLN NDUFA2 NES NEURL2 NIPA1 NPHS1 NUP107 ODAPH OSBPL11 PCDHB1 PCSK1N PCYT1A PCYT2 PFN4 PON3 PPFIA4 RAB37 RABEPK RASGRP2 RBBP6 RCOR2 REL REM1 RFX2 RIPPLY3 RNF168 RPP30 RWDD2B SBF2 SEMA3A SLC12A7 SLC25A28 SLC35E4 SLC4A3 SYP SYT2 TMEM187 TSC2 TSC22D1 TULP3 TWSG1 ULK3 UQCC4 VANGL2 VCF2 VPS13B VSX1 WDR35 WDR70 WTIP YIPF4 ZBTB7C ZFP82 ZNF100 ZNF432 ZNF449 ZNF729 ZNF816
Column: 41588_2024_1754_MOESM4_ESM.xlsx-Supplementary_Table_9B_-_diffNO-Unnamed_6

Paper: PMC11176070 (part 1 of 2)
